Paper: PMC11825616
Source: Rummagene, which extracts columns of genes from supplementary tables. Genes are given as human symbols even where the study used another organism, and not in the table's order.

Column: 10522_2025_Article_10191.nxml-Table_4-Gene_name
Genes (12): KCNMA1, FHOD3, SPATA18, DNAH8, CEACAM1, ZMAT3, SELP, MAMDC2, SCML2, CD200, TP53INP1, DACT3

Column: 10522_2025_10191_MOESM1_ESM.docx-0-Gene
Genes (14): LMNB1, GPC5, CX3CL1, TIMP3, LOXL1, FBN2, COL25A1, LAMA4, IL6, GAPDH, COL4A1, VCAN, GDF15, MMP10
